Gene lists read by software from the paper's tables and supplementary files (Rummagene). Names were converted to human gene symbols, whatever the organism studied; row order is not kept.

Genes (5): SDHAF2, SDHB, SDHD, SDHA, SDHC
Column: COA-46-1044.nxml--Familial_paraganglioma
Caption: the succinate dehydrogenase complex genes (SDHx)4, 5, 6 and are classified as PGL syndromes PGL**1**  Reported SDHD mutations and total numbers of cases publishedSDHDSDHAF2SDHCSDHBSDHA

Paper: PMC8453574
